Paper: PMC4917227
Source: Rummagene, which extracts columns of genes from supplementary tables. Genes are given as human symbols even where the study used another organism, and not in the table's order.

Column: pone.0155191.s003.doc-0-Unnamed_0
Caption: temporal expression within women who had SPTBs or term deliveries were subjected to validation (**S3 Table**)  Microarray and quantitative real time-PCR of 13 unique genes (ranked by fold change).(DOC)  Click here for additional data file
Genes (16): ABCA1 ABCA13 ABCG1 CEACAM8 CPA3 DEFA3 DEFA4 FCER1A HDC LAP3 MYOF OLFM4 SASH1 SDHA TBP YWHAZ
